Paper: PMC6616005
Source: Rummagene, which extracts columns of genes from supplementary tables. Genes are given as human symbols even where the study used another organism, and not in the table's order.

Column: v1.xml-Table_2-gene_symbol
Genes (122): SLC9A2, STAT4, TPBG, RAB15, STK39, EIF4E3, RAB32, CAV2, NEB, DDX60L, BMP4, FCHO2, GJB2, TMEM217, GNAI1, PVR, FABP3, PODXL, H1-2, PPFIA4, KCNMB2, BEX2, ANXA3, SCD5, TFCP2L1, ADCY1, LRRC25, KITLG, CD68, ABCB1, NCS1, BAG3, SSTR3, CDHR1, MYO7B, NOTCH2, GPR153, MAN1C1, KCNMA1, ANGPTL6, RSAD2, MSRB3, PDZD2, TLCD5, ABCA1, LHFPL6, FFAR2, SSTR2, ACY3, CXCL10, PHKA1, MEOX1, APOBEC3H, DBNDD1, MYBPC2, PXDC1, NPDC1, GRM8, CADM1, PLD4, IGF1, SFRP1, VASH1, SOAT2, PLEKHA5, STXBP1, TNFSF4, RPS6KA6, TFPI2, SLC16A14, RNF130, IGFBP2, IL1R2, IL18R1, KIF7, CABP1, CREB3L1, NBL1, VAV3, SRGAP1, PSD3, PLAAT2, ESPNL, SLC47A1, SETD7, CYP1A1, CEP170B, IGFBP4, AFF3, BCO1, FAM171A1, SNPH, ARMH1, VPREB3, ANKRD30BL, DZIP1, SLC16A9, DNAH14, EPHB2, VCAM1, KIAA0408, NRXN3, NPL, KHDRBS3, GBP4, JPH4, SMARCA1, CCDC198, AQP9, GPER1, TUFT1, SNX7, SERPINB6, CCL22, CCR8, MTCL3, PTPRO, FLRT3, MMRN1, CPEB1, LARP6, F5

Column: v1.xml-Table_3-gene_symbol
Genes (79): TANC1, F2R, WFDC2, CFAP91, SYNGR1, PDZD2, SASH1, HNRNPLL, KIAA1549L, JAML, SAMD12, ZNF880, ARMCX1, HMX2, MYBPC2, HIC1, ACOXL, DLGAP1, KCNA1, SEL1L3, NCKAP5, MTTP, CADM1, KCNMB2, PIEZO2, CALHM6, FCRL4, SERPINE2, CLIC2, SEMA6A, HNF4G, SHTN1, MACROD2, ATP8B1, RBPMS2, CDC42BPA, RAB3B, SFRP1, CEP15, CCDC74A, RUBCNL, ZNF300, EIF1AY, ASB2, TNFRSF10A, EFNA5, FCRL5, LEF1, EFR3B, SNTB1, LRRC1, DNAJC6, CD200R1, FAM171A1, ARHGAP24, FOXA3, FNIP2, HNMT, TMOD2, FYB1, TC2N, PYROXD1, CNTLN, RIMS2, STEAP1, TBC1D30, BCL11A, SLC35F3, NPNT, FHIP1A, NOL4, IL23R, LMO3, INA, RHOU, MUC13, TIE1, ADCY1, SIX3

Column: v1.xml-Table_4-gene_symbol
Genes (46): PPP1R16B, TRIM71, WDR7, BPTF, SMIM20, PODXL, FAM81A, SACK1D, TANK, AKAP19, NCALD, IGSF9B, SERINC2, MREG, AUTS2, FABP3, STAG3, OAS3, LARGE1, ARL15, NR2C2, RB1, ITPRIPL2, GALNT18, RPS3, NR4A2, CHL1, GPD1L, PLEKHG1, OXTR, CAPN7, MICU3, ZNF697, TNN, ANKRD44, BOD1, NEB, RUNX3, ST3GAL1, TSPAN5, CTNNA2, NAA30, CAMTA1, B4GALT6, KCND2, CASZ1
